Gene lists read by software from the paper's tables and supplementary files (Rummagene). Names were converted to human gene symbols, whatever the organism studied; row order is not kept.

Genes (66): ADAMTS18, ADAMTS8, BIN1, BRCA1, CACNA1G, CDH11, CDH13, CDX2, CHFR, CHL1, CLDN3, CLDN4, CRABP1, DACH1, DAPK1, DCC, DIRAS1, DKK3, DLC1, ENG, EP300, EYA4, GATA5, GNG7, GPX3, HIC1, HOPX, HSPB2, IRF8, ITGA4, MGMT, MLH1, MSH2, MT1G, MT3, NEFH, PAX1, PAX5, PCDH10, PLCD1, PREX2, PTK6, PTX3, RAB25, RASSF1, RASSF10, RBP1, RHCG, RUNX3, SEMA3B, SFRP1, SFRP2, SLC22A3, SOCS1, SOX1, SOX17, SPINT2, SST, TAC1, TFPI2, UPK1A, VHL, WIF1, ZNF132, ZNF382, ZNF582
Column: ijmsv22p1002.nxml-Table_1-Year

Paper: PMC11843145
